Paper: PMC9473323
Source: Rummagene, which extracts columns of genes from supplementary tables. Genes are given as human symbols even where the study used another organism, and not in the table's order.

Column: JEV2-11-12263-s004.xlsx-Sheet1-Unnamed_1
Caption: returned 251 potential Drosophila EV markers. FunRich/Vesiclepedia comprises additional 540 potential marker proteins (Table **S3**)  Supporting information  Click here for additional data file
Genes (103): A2M, ACLY, AHCY, ALDOA, ARF1, ARPC4, ATP1A1, ATP5F1B, ATP6V1A, BSG, CAP1, CCT2, CCT3, CCT4, CCT5, CCT6A, CCT8, CD63, CDC42, CFL1, CLIC1, CLTC, CNP, EEF1A1, EEF2, EHD1, EHD4, EIF4A1, ENO1, FASN, FLNA, FLOT1, GAPDH, GDI2, GNA13, GNAI2, GNAS, GNB1, GNB2, GPI, GSN, H4C1, H4C12, H4C14, H4C16, H4C2, H4C4, H4C8, H4C9, HSP90AA1, HSPA5, HSPA8, HSPB1, ITGA6, ITGB1, KPNB1, KRT1, KRT10, LAMP2, LGALS3BP, MYH9, MYL6, MYO1C, PDCD6IP, PDIA3, PEBP1, PFN1, PGD, PGK1, PKM, PPIA, PPIB, PRDX1, PRDX2, PRDX6, PSMB3, RAB10, RAB14, RAB1A, RAB2A, RAB7A, RAB8A, RAC1, RALA, RAN, RAP1B, RAP2B, RHOA, SDCBP, SLC16A1, SLC3A2, STOM, TCP1, THBS1, TKT, TLN1, TPI1, TSG101, TUBB4B, UBA1, VCP, YWHAE, YWHAZ
